Source: Rummagene, which extracts columns of genes from supplementary tables. Genes are given as human symbols even where the study used another organism, and not in the table's order.

Genes (13): CALCA CCL5 CXCL9 IL10 IL11 IL17A IL5 IL6 IL9 LIF SERPINE1 TIMP1 VEGFA
Column: 42255_2023_928_MOESM6_ESM.xlsx-Fig2-Fig2a
Caption: **Source data**  All numerical data that appear in the manuscript as graphs. Each tab contains the numerical data of the highlighted figure panel

Genes (8): CCL2 CXCL9 IL11 IL15 IL5 IL6 IL9 LIF
Column: 42255_2023_928_MOESM6_ESM.xlsx-Fig5-Fig5n
Caption: **Source data**  All numerical data that appear in the manuscript as graphs. Each tab contains the numerical data of the highlighted figure panel

Paper: PMC10730403
